Paper: PMC11739263
Source: Rummagene, which extracts columns of genes from supplementary tables. Genes are given as human symbols even where the study used another organism, and not in the table's order.

Column: 11906_2025_Article_1323.nxml-Table_2-Defective_gene
Genes (6): CYP11B1, HSD11B2, POR, NR3C2, NR3C1, CYP17A1
